Paper: PMC4091790
Source: Rummagene, which extracts columns of genes from supplementary tables. Genes are given as human symbols even where the study used another organism, and not in the table's order.

Column: pgen.1004458.s001.docx-0-Gene
Caption: ratio ≤−0.2 and 8 regions that are significantly hypermethylated with age (Log2 ratio ≥0.2; **Table S1**)  Genomic features of significantly altered windows. Represented in this table are the windows of significance that were identified in our study as well as their transformed FDR, log 2 ratio, association to genes, association to known DMR, and CpG Island context.(DOCX)  Click here for additional data file
Genes (100): LFNG, WFDC1, ARC, CNTNAP1, LMO3, DOK1, DMPK, DRD4, CRYBA2, GAPDH, ZNF358, KCNA7, LDLRAD4, PGGHG, KRT7, TTC7B, SEZ6, DLGAP2, DNMT3B, CFD, CNN1, TBC1D10A, CALCA, FAM86B2, TOR4A, TNXB, FOXK1, PITX1, MRPL36, EDARADD, PALM, ELANE, MPPED1, ZFPM1, VAX2, ADAMTS8, PCOLCE, SECTM1, GRB7, PRSS22, SEMA6B, AJAP1, GET4, LEMD2, USP6NL, CHLSN, MAP4K1, PITPNM1, OXLD1, NSMF, KDM2B, TBX5, PAX2, IRS4, FXYD6, SYNE4, KRT19, PPP1R18, LRFN2, CRACR2B, FOXF2, PARP12, ARHGEF10, SSTR5, NADK, C1orf122, MTMR8, FSCN1, LONP1, BLCAP, THBS3, GPANK1, BEGAIN, PDE4C, UNKL, ATN1, ODAD1, PURA, HOXA10, UTS2R, ATXN7L3, KCNF1, USP36, KCNQ1, GRIN1, NFAT5, GPR45, GNB2, TBKBP1, CLIC1, APBA2, AGRN, CACNA1H, NSG1, SOHLH1, DAPK3, DLL1, CTF1, BCL11A, NCOR2
